Paper: PMC9378736
Source: Rummagene, which extracts columns of genes from supplementary tables. Genes are given as human symbols even where the study used another organism, and not in the table's order.

Column: 41467_2022_32311_MOESM8_ESM.xlsx-Fig_S4-S5-Unnamed_1
Genes (19): PDGFD MICA CD274 PCNA PVR HLA-A IL10 NCR3LG1 ADAM10 NID1 HLA-B C11orf65 HLA-E MICB ADAM17 IDO1 HLA-C KMT2E IL6

Column: 41467_2022_32311_MOESM5_ESM.xlsx-sheet-Gene
Caption: or the tumour microenvironment, which limits the cytolytic activity of NK cells against GBM cells1**2**  Supplementary Data 2
Genes (383): PODXL NDRG3 MGA ZNF280D ZMYM2 PPARA DNAH14 NRP1 PSD3 DCAF5 JMJD1C EZH2 TUT4 SH3D19 INTS7 TFRC PPFIA1 LRP5 BRIP1 GRHL1 CCNB1 MMP12 SMURF2 PRDM5 GPT2 KIF2C KMT2C FIP1L1 CDC25C KIF18B EXOC2 ANO6 CSE1L ADAMTS6 PARP9 DPYD REV3L SKIL ASXL1 NCOR2 STXBP4 CHD2 LMO1 MRC2 GLIS3 PTBP3 MAP3K15 MYO9A MYO5B LAMB1 PARPBP FAM135A DNA2 WWC3 TBCD TNFRSF19 TPX2 FLNB DOCK7 AFAP1 PFKFB1 PRKD3 CEP192 FBN2 DHTKD1 VCAN EVC2 FRAS1 TRPM8 MON2 RBL1 EPHB4 CDK5RAP2 RNF2 CDK14 OSBPL10 LIG1 LRP1B ZNF516 TET1 GRIK3 NCAPH NUSAP1 DIAPH3 MAPK10 GRB10 DNAH11 CORO1C THOC5 BARD1 RHOBTB3 RGS17 CAPRIN1 CCAR1 AGO3 ZZEF1 TRIM9 ENAH INPP5K USP25 TRPC1 ENC1 CNOT1 DMXL2 WNK1 PUS7 USP7 PDGFRA VPS13B ATAD2 WASHC4 PTPRZ1 SEC61A1 STK3 PCSK5 SETBP1 DNAH9 STAG1 GAS2L3 STRN4 QTMAN PRKG1 DENND2B LRBA EDNRA ATF7IP ASAP1 ECD TEX9 ACTR6 MACF1 COL22A1 SNCAIP PLCE1 NDC1 CDC25A SH3PXD2A USP3 SRGAP1 PIK3CB GNE FNDC3B RABGAP1 TSHZ2 DRC8 RIMS1 NME7 NLN WEE1 DNMT1 XPO5 SFXN1 ADAM32 MDN1 GATM FANK1 DZIP1 CDH1 NUP98 HUWE1 STIL CABCOCO1 AKT1 GAD1 TBC1D31 DCUN1D4 RBM28 ATG4B GSR SLC7A7 SEMA5A NEK9 ZEB1 PPP2R1B PDS5A CEP128 CHFR SAMD4A UBP1 PEAK1 CAMK2D SPATS2 LIFR LMNB1 BDP1 EHBP1 KNTC1 ANKRD13B NLGN1 ESCO1 TMEM108 EHMT1 PICALM DEPDC5 CCDC14 CRTC1 BRCA1 PHACTR4 HSPA4 MID1 SLC38A6 HDAC9 HDAC7 HFM1 FKBP10 CSMD2 ZBTB35 SCLT1 USP48 TBC1D1 PAPPA HYCC1 NAALADL2 EPB41 LARP1B PWWP2A SIPA1L1 STAMBP KIF18A AMOTL1 TRAPPC8 NOL4 FREM2 LNX1 GNG4 NID1 CHN1 PRKD1 TUT7 AP4E1 ENOPH1 FANCM SMARCAD1 KIDINS220 CLHC1 PROM1 NID2 GSE1 RAI14 TLK1 CFAP263 HSPG2 ARIH1 ELF1 KLRK1 SYNE2 RUFY1 MYBL1 RC3H2 TRIM24 SOX6 STAU1 APPBP2 PLEKHA2 PCM1 SLC26A7 ARCN1 PHKB CRYBG3 BAZ1A BIRC6 ARHGEF9 DYNC1LI1 KIF4A CCT2 TRNT1 CPSF7 SLC4A7 GAPVD1 RGS22 RAB3IP CIT ATAD2B EIF4G3 BAZ2B PANK3 ZNF367 UBR1 PDK1 UNK NEDD1 FBLN7 BPTF MORC4 PHF14 ABCA1 HELLS SEPTIN11 KAT2B ASPM CHD6 RARA FAM20C CDH2 ABCC1 KCNIP1 MRC1 HIF1A GALNS DDX60 PPAT CACNA1E MTSS1 BRWD1 SLF1 FOXRED2 PCNX2 PDK3 TSC1 QSER1 BUB1 ZNF384 ZC3HAV1 ARMC8 FRMD3 COL5A1 TEX10 DTNA SKA3 CCDC77 MAP3K19 NIPBL FBXO38 FANCD2 EFL1 RASA3 RGL1 IGF2BP3 STARD9 USP49 RO60 STON1-GTF2A1L CBL DNMBP LARP4 PI4K2B TNPO2 ANKRD26 ADA2 WDR49 UBE4B ANKRD28 PIAS4 NGLY1 CNTLN SPATA6 ZNF638 TAB2 G3BP1 TET2 LAMA1 PCDH15 CTNNB1 CHD1 KNSTRN SF3B3 CCDC138 FGFR2 NEIL3 ADARB2 NF1 LAMA4 SLCO1C1 MCM8 PNPT1 IQGAP2 SYNE1 ERAL1 WSCD1 FXR1 STRN3 CEMIP2 WWTR1 USP28 MELK SMO TCF7L2 NRXN1 RPS6KC1 CTDSPL2 CCPG1 DST ZDHHC5

Column: 41467_2022_32311_MOESM5_ESM.xlsx-sheet-Gene_sym
Caption: or the tumour microenvironment, which limits the cytolytic activity of NK cells against GBM cells1**2**  Supplementary Data 2
Genes (385): FBXO38 NGLY1 NUSAP1 USP25 JMJD1C G3BP1 PFKFB1 KLRK1 KCNIP1 TAB2 INPP5K UNK SH3PXD2A TPX2 RBM28 PRKD1 RGL1 DNAH11 DHTKD1 ASXL1 PRDM5 ANKRD13B CHN1 ABCC1 TBC1D1 CCAR1 COL5A1 TMEM108 PROM1 SMO PRKD3 KIDINS220 STAU1 SLC7A7 CLHC1 DST ATG4B VPS13B RASA3 SKIL TNPO2 MORC4 IQGAP2 IGF2BP3 ZNF384 GSE1 MYO9A NF1 PCDH15 RGS17 ASPM CRTC1 SOX6 SH3D19 EPB41 RO60 CAMK2D PNPT1 TRNT1 CCPG1 PHKB SLC4A7 PTPRZ1 ARIH1 TNFRSF19 RARA TRAPPC8 FBN2 PARP9 DIAPH3 DMXL2 CCDC138 WASHC4 ARMC8 ZMYM2 COL22A1 NIPBL CRYBG3 STXBP4 UBR1 HFM1 EDNRA FAM20C NLN PHF14 ADA2 SPATS2 CAPRIN1 GAD1 RNF2 LIG1 STIL PIAS4 TRIM24 WWC3 FAM135A TCF7L2 CFAP263 ASAP1 BPTF SEPTIN11 EIF4G3 CHD1 NLGN1 MYBL1 SLC38A6 PLEKHA2 FIP1L1 ELF1 MDN1 KLRC4-KLRK1 LRBA ZDHHC5 GNE DYNC1LI1 HYCC1 BUB1 RC3H2 RGS22 DPYD MRC2 SFXN1 ADAM32 SYNE1 PTBP3 MELK DTNA PRRC2B AMOTL1 RAI14 TFRC PEAK1 LAMB1 DENND2B ESCO1 RAB3IP ECD PLCE1 SNCAIP LAMA4 WDR49 BDP1 TET1 BAZ2B EHBP1 STRN3 TET2 CPSF7 GATM BRIP1 ENOPH1 ZNF367 CEP192 RABGAP1 EHMT1 ANO6 SLC26A7 TRPM8 TLK1 CEP128 CTDSPL2 SYNE2 LAMA1 AP4E1 KIF18B EXOC2 REV3L PDK1 KIF2C MCM8 OSBPL10 LRP5 ARHGEF9 EVC2 WSCD1 APPBP2 WWTR1 NAALADL2 STAG1 PI4K2B PICALM ZEB1 HUWE1 NDC1 ANKRD26 CNOT1 SRGAP1 MAP3K19 HSPG2 EZH2 TSC1 LRP1B PCSK5 CCDC14 CDH1 NME7 GAS2L3 ZNF280D ZZEF1 MMP12 FLNB VCAN CCT2 ZC3HAV1 LARP1B HSPA4 TRIM9 PHACTR4 ENC1 PUS7 CIT CDK5RAP2 UBE4B MACF1 MYO5B BRWD1 THOC5 GRB10 TEX10 TUT7 GLIS3 PDK3 MGA GAPVD1 STRN4 FGFR2 NOL4 DRC8 DCAF5 HDAC7 FOXRED2 CSE1L RPS6KC1 KMT2C RBL1 MID1 FXR1 MRC1 HIF1A SKA3 RIMS1 EPHB4 CHFR USP49 NID1 SLCO1C1 MAP3K15 NEK9 ATAD2 WNK1 ATF7IP ENAH PANK3 USP7 MON2 CNTLN KAT2B ADARB2 HELLS GNG4 STK3 NRXN1 SIPA1L1 MTSS1 DNAH14 FNDC3B KIF4A ZNF638 QTMAN PWWP2A MAPK10 SF3B3 PPFIA1 ATAD2B NCOR2 TRPC1 TEX9 USP3 CACNA1E FRMD3 DOCK7 NID2 RHOBTB3 BAZ1A SLF1 PPARA SAMD4A XPO5 INTS7 STARD9 DNAH9 GALNS PAPPA PSD3 PPAT CTNNB1 QSER1 ZNF516 UBP1 ANKRD28 FRAS1 CHD2 AGO3 DNMT1 FKBP10 FANCD2 TBCD BARD1 GSR SEMA5A USP28 BIRC6 CCDC77 DNA2 PODXL STAMBP NDRG3 ADAMTS6 CBL SEC61A1 NRP1 ACTR6 KNSTRN CHD6 PIK3CB KNTC1 PRKG1 CEMIP2 ERAL1 PDGFRA ZBTB35 LIFR SPATA6 CDH2 GPT2 CORO1C TUT4 DNMBP DCUN1D4 SMURF2 KIF18A SETBP1 LNX1 RUFY1 TSHZ2 EFL1 CDC25A FANCM PCM1 PCNX2 ABCA1 HDAC9 ARCN1 FREM2 WEE1 SMARCAD1 GRHL1 NUP98 AKT1 USP48 CDC25C LMO1 CABCOCO1 CDK14 DDX60 PDS5A AFAP1 FBLN7 STON1-GTF2A1L FANK1 NCAPH NEDD1 CSMD2 BRCA1 LMNB1 NEIL3 LARP4 DZIP1 PPP2R1B DEPDC5 GRIK3 CCNB1 PARPBP SCLT1 TBC1D31
